Source: Rummagene, which extracts columns of genes from supplementary tables. Genes are given as human symbols even where the study used another organism, and not in the table's order.

Genes (10): ATP5PF, F10, F11, F2, F3, F5, F7, F8, F9, OCA2
Column: AHJ-07-117.nxml--Factors
Caption: of the factors derived from the questionnaire and substance use history is shown in **table 4**  Relationship between the history of substance use and the mean scores of the factors (n = 235)Hookah (Hookah) H/LPF1F2F3F4F5F6F7F8F9F10F11

Paper: PMC4741232
